Gene lists read by software from the paper's tables and supplementary files (Rummagene). Names were converted to human gene symbols, whatever the organism studied; row order is not kept.

Genes (119): DNAH10 UNG PTPRT FBLN1 BCL9 CPSF7 MAP2 PBRM1 SV2B ZNF112 CACNA2D1 GAS7 TRPV2 RPGRIP1 CASTOR1 MYO16 KCNS3 ARHGAP20 CNTNAP4 USP46 DLGAP1 ZBTB40 NRG1 NRXN3 PIK3C2B ZSWIM5 TCHH ATP1B1 TNPO3 DCC GRIK1 MAL CIT IGF1R MYO9B AKAP9 AGAP2 SP3 SYT1 PHACTR4 XKR4 SORBS3 JAKMIP1 GOT2 TFAP4 PCGF5 CRTAC1 EPHA5 SMARCAD1 SRCIN1 ORC1 ATP1A3 RANBP2 SLTM ABCA7 RESF1 RFX2 POSTN SMAP2 KDM5A NOC3L KIF2A PRPF40A NUMA1 CA10 PGM2L1 CTCF KIAA1958 MAML2 ZBTB5 TRA2A RAPGEFL1 H3-3A ZNF608 SV2A ECE1 MAGI2 PER2 GABBR2 HOOK1 RAPGEF2 VRK1 HEXIM1 TRIM37 ACTN2 ILF3 CAMK1G ZNF487 SLIT1 TRPM2 HRH3 DUSP7 PLEKHB2 NPTN ACLY IL16 SYNJ1 CDH8 FEZF2 RAD52 APH1A PELI2 SAMD14 DLGAP3 RFC5 TMEM132B UBXN7 RUFY3 PLEKHG5 PEG3 BAZ1B MAF1 FERMT2 NBEAL1 PEX5L KIF27 ADGRB3 PRMT8 KCNB1
Column: 13229_2020_386_MOESM7_ESM.xlsx-ExNu-DAWN-Gene
Caption: (Fig. 5d). Our analyses identified similar proportions of GER- and NC-enriched genes (43% and 5**7**)  Additional file 7: Table 6. CTSu-TADA gene co-expression in GER and NC (.xlsx). GER- and NC-enrichedCTSu genes together with the corresponding co-expressed GER/NC-TADA genes are listed

Genes (113): ADAP1 HRH2 SPATA2L ST6GALNAC6 STAT6 FAM117A MYRIP LSS FRAS1 TMEM231 DGKE MGA DGKB ILF2 NBPF10 GLYR1 CYP46A1 LIN28B EHMT1 NPNT LRP5 ARHGEF40 ADAMTS7 DYNLRB2 CACNA1C DENND10 OTX2 ANXA6 UNC80 CRHR1 GABRG3 CABLES1 KLF16 CACNA1S PPP1R12C HPS5 MEF2D JUP C5 CHRD PTH1R MED1 PDE4C SCN3B ZNF250 SCAMP2 UNC13C SEMA3F MIB1 ABI2 USP39 ZNF423 DVL3 LGALS8 HIF1A VASH2 BAZ2B GAPVD1 MOS WDR35 ZNF664 GNB5 WRN DDB1 STMN2 CNTN2 RIMBP2 MET REEP5 FBXO10 SLITRK6 EHBP1 SRC IGFN1 CUEDC1 NDRG3 SEC61A1 HEPACAM PPP3CA MYH7 GAS2L1 PRPF6 CDK19 FAM131A RTTN MARK1 ZNF362 DMBX1 GBX2 GRIN2A PLXNB1 GTF2IRD1 SLC12A5 CYLD CACNA1I ZNF462 VANGL2 RAB3GAP1 TP53BP2 LAMA1 ZNF490 ABL2 LRFN5 LRCH4 ETS2 ABCA1 FBXO11 TIFA GATA3 NINL KDM4A NEXN FAT1
Column: 13229_2020_386_MOESM7_ESM.xlsx-InNu-DAWN-Gene

Genes (22): EPOR UTRN EGFR WDR88 DDX39B PODN THSD7B COL14A1 ZNF804A KCNH3 CLASP1 ABCA13 SF3B1 FNDC1 SLC16A1 SEC24B PRPF38B RBFOX2 CHAF1A NAA15 PRDM15 GPN2
Column: 13229_2020_386_MOESM7_ESM.xlsx-NPCu-DAWN-Gene

Genes (10): RORB SATB1 TBR1 ZMYND8 KMT2E PAX5 SMARCC2 NR3C2 ASXL3 MBD5
Column: 13229_2020_386_MOESM7_ESM.xlsx-NPCu-DAWN-CoexpGER

Genes (118): SFPQ SRGAP3 TTN RPL14 OPRK1 OPTN H2BC11 CHRNA9 PLXNA2 MEF2D DCAF1 ETS2 EHD1 SLX4 THAP2 SEMA3F CCL5 RORC NIFK MCM7 CASP10 ESS2 MAP2K7 KPNA1 RARA EIF2AK3 UBE2R2 STK11 MXD4 LRRC4C AKT2 TRAF4 CEBPG LEMD3 RFC5 SRPRA SLC6A12 SERPINI1 MYH10 STMN2 TGM3 PPP2R5D NCOA2 DDX5 FN1 UBA1 VWF VIL1 PRNP MCM6 ANAPC4 KRT80 IFIT2 APBA1 HSPB2 DNMT3A PTEN KAT2A SEPTIN10 ADAP1 NISCH CRYBB3 HSP90AA1 FOXP1 CSTA MAPK3 PABPC1 FOXP2 EPHB1 FOXG1 YWHAZ MSH6 PPP2R1B C3 MBD2 ZAP70 LGALS8 KCND3 TIPE3 EHD2 GFM2 PCSK6 SEPTIN8 DSG2 CIB1 IL33R ABL1 XRCC5 PRKCA DPYSL2 TRIO SHANK1 PDIA6 GFAP SMAD4 PRKAR2A NME6 GNAI1 UGT1A1 STRN3 MEF2C ARF1 RRAS RGS11 MTHFR PYGL BRPF1 YWHAG RAN RAB11FIP2 NR2F1 CDK9 SATB1 PRKD2 G3BP2 RNF20 SATB2 PSMC5
Column: 13229_2020_386_MOESM2_ESM.xlsx-Interaction_disruptions_proband-Gene
Caption: variant falls in a predicted interface residue and is scored as “probably damaging” by PolyPhen-**2**  Additional file 2: Table 1. Interaction-disruption predictions of dnMis variants (.xlsx). 524 dnMisvariant–PPI pairs identified in ASD probands and 94 pairs identified in unaffected siblings are listed. Foreach interaction disruption, we show the protein that harbors the dnMis variant and the amino acid changecaused by the variant, the interaction partner of the protein with dnMis variant, and the subject who carriesthe dnMis variant

Genes (428): PML CACNA1A HSP90AA1 SNW1 HNRNPH1 PKN2 BLMH TRIM9 PYGL AURKB UBAP2L NR3C1 APEH NOS3 DPYSL5 TRIM56 ORC1 RGS14 PPP2CB DISC1 CASP8 IL36RN GNB5 CEMIP REL UNG SCNM1 LSM8 HNRNPH2 CBLC DNMT3L EEF1A1 EP300 TSSK6 TSACC ATXN2L BANP MKI67 PDCD6IP CASK MBD3 CDC5L GMNN BAG6 NDUFB8 EIF4A3 FNBP4 UTP14A PFDN1 RARA EHD3 PPP2R5D ATP5PO H2AZ1 ITSN2 TEKT4 DDX3X ZBTB9 APC SP100 CDK13 PAN3 HDAC1 CTBP2 IFIT3 NUDCD3 CSNK2A1 KRT15 SMAD9 CCNC MNAT1 SMAD1 EXOSC10 RNF20 WBP11 KRT20 DDX56 STXBP1 CRYBB3 HACE1 DDB1 KDM1A HDAC9 ANAPC11 LAMTOR5 DLG1 ING5 TRIM23 SLC35G2 MYH9 RAC1 SHANK1 SPTBN1 NONO L3MBTL3 NRIP1 CDC16 PYGB GABARAPL1 SGO2 SRPRB BATF2 PRKCZ RUSC2 FOXP4 RBFOX2 SREBF2 PNPLA2 PSMC5 NOD1 SEPTIN5 EIF2AK3 GSK3B TOP1 SRPRA PTPRB CDK10 DTNBP1 PLCG1 ITSN1 UBE2I USHBP1 VWF VCAM1 PSMC4 PRKCA PTPRG LIMS1 LSM1 MBD2 IGF2BP3 UBA1 STRN MSH2 LGALS8 SMAD2 CREB3L4 MTA3 TSC22D4 MAPK14 DSG2 TGM3 TEX11 SLX1A MID2 JUN HDAC2 USP49 CDC7 DHX37 TRIM27 PPP2CA SNRPB2 HNRNPK TP53 EHD1 AMOT FOXH1 ZNF219 LMO4 FAM161A GNB1 LAMTOR3 MICALL1 RBM8A PHF8 RAF1 RGS1 EGFR RACK1 MCM10 ORC4 DTX3L PCNA MCM4 GTF2H1 MCM6 SCAND1 AP3D1 PTPRC UBB UNC119 RB1 KRT13 PTEN RNF40 AANAT IRF3 PRKACA PSMA3 ORC2 DHX15 DPYSL2 RND3 ESR1 DZIP3 VIM ABL1 PPP2R5E PDIA6 APPBP2 BRCA1 USP22 FUS UGDH VANGL1 ZFYVE9 NR0B2 CASP10 SDCBP RGS20 SERPINI1 CCDC117 H2BC21 GPSM3 DDA1 COPS6 PRKAA1 MUS81 MAPK3 RNF113B TTN IL3RA TIPE3 SUMO1 KCND3 CTBP1 CHGB MLLT3 LEF1 ANAPC13 TOMM34 NUDT2 PSMA1 MAPT PIWIL4 RCC1 VPS52 SART1 MCM7 CACNA1B PPP2R5C RORC RBM4 INF2 SMAD4 PTGES3 CYTH2 TTYH3 CCL5 EXOC1 RGS17 SEPTIN7 THRAP3 HDAC4 AHSA1 RPA1 PIAS1 NTNG1 PIAS3 PTPRO CLEC7A CCNA1 STIP1 MLX SMAD5 GORASP2 EME1 PLA2G12A RXRG PLK1 TESK2 CRMP1 HSPA1A RGS16 ARIH2 NUTM1 PRMT6 TERF2IP HR MCM5 FSD2 HP1BP3 EZR RPS3A OPTN TNRC6A CATSPERT CBX4 RPIA CEBPE CDC45 SFPQ RAB25 SUV39H1 HBA1 YTHDC1 SP1 TRRAP UBE3A SP4 ASB8 XRCC6 ZBED4 GAB2 AKT1 HSPB8 GATAD2A RAB11A PIWIL2 MYO5B RANGAP1 THAP7 AGO1 DHX9 PIN1 RFC4 EPAS1 H2AC20 ARAF GNAI1 ORC6 NCOA6 RBM10 PPFIA1 NEDD4 GATAD2B IFIT2 RIC8A ERBB2 TCL1A PIK3CA PIAS2 PTPRJ CCNT1 HNRNPA0 SKP2 MOB4 FN1 PPP2R2A BEX1 C3 STRN4 MAPK6 HNRNPA1 FAM124A TLE5 MLLT6 MYC MAGED1 NCKIPSD HSP90AB1 TAX1BP1 USP7 STK11 BCL11A ARHGDIA MCM3 MAPRE1 AMHR2 PTPN12 PTPRK PBXIP1 MED12 USP10 PIAS4 KIF13B NPM1 TNPO3 CHRNA9 MAPK7 FOXP2 IFT80 HIF1A JPT1 FBXO24 MAP6 ANG MUSK TOPORS AGO3 KLHL1 MCMBP TADA2A MED31 NUCB1 TRAF4 TNNT1 DPYSL3 CSTA YWHAZ PPP2R1A RXRB UBC KALRN SGO1 KCNK4 CIB1 MCM2 ERCC1 ERCC4 KHDRBS1 TLX3 NLRP12 RAB3IL1 SMAD3 GNA12 KAT2B ITGA2B PPP2R5A CTSB NCOA3 YWHAE COPS5 PIWIL1 CRYBA1 PRNP GFAP EXOSC5 TNIK KSR2 H3C1 PAK1 YWHAG USP13 ZNF512B APP PTBP1
Column: 13229_2020_386_MOESM2_ESM.xlsx-Interaction_disruptions_proband-InteractionPartner

Genes (26): ARPC1B SEPTIN9 TNPO3 RABEP1 IL6R ADSL MAP4K4 USP5 RFX2 HOXA5 CHMP4A HMGB4 ARRB2 C1R LPL CAPRIN2 PBRM1 EPHB1 CAMK2B G3BP1 KDR CTSB VSX2 SERPINC1 CYTIP CABP5
Column: 13229_2020_386_MOESM2_ESM.xlsx-Interaction_disruptions_sibling-Gene

Genes (88): ZNF512B KRTAP12-4 REL CALCOCO2 RFX6 BAG6 ARPC5 UBC SPRY2 G3BP1 MDFI GTF2A1L TTC5 SMYD3 CDH5 SMARCA4 SHC1 RAB5A SHC2 CTSB PEX5 ZDHHC17 C1R VPS4A SEMA4G PDE4D HSPG2 AP2B1 ARRB2 SERPINC1 ZKSCAN4 RAB10 MRPL11 ADSL CHMP5 CAMK2B RPL18A SH2D2A AP1G1 STAMBP ANXA7 RAP2B PPP5C COPS6 UBE2S TNPO3 ARID2 GTF3C5 CSTA THRB CDC37 ITSN2 TRIM26 AIMP2 FBXW11 RXRG ITSN1 EGFR PRMT6 ARPC4 KIR2DL1 POP5 RPL11 SYT17 CEP70 RBPMS CLTC PTPN6 CYTH1 MAPK10 IL6ST HSP90AB1 ZNF408 MAPK9 SMURF2 MAP4K4 RGS17 SMAD1 CCND1 PLCG1 DDIT3 INCA1 SRSF1 MAD2L2 UBE2Z ATXN7 CDKN1A AP1B1
Column: 13229_2020_386_MOESM2_ESM.xlsx-Interaction_disruptions_sibling-InteractionPartner

Genes (497): TSSK6 MLX SMAD1 FOXP4 CEBPE PPP2R5A TSC22D4 UNG DLG1 DPYSL5 ATXN2L APBA1 PPP2R5E RAB11FIP2 RGS1 UGT1A1 HSP90AA1 EXOSC5 STK11 PLK1 HDAC9 KRT15 PTPRG SART1 DPYSL3 FOXG1 UGDH ARHGDIA REL TEKT4 NME6 PTBP1 DDB1 FSD2 H2AZ1 RORC MYH10 PIAS2 CBX4 SMAD5 VCAM1 ATP5PO APP PIAS1 RCC1 RB1 EHD1 TERF2IP MLLT3 FOXP2 PCSK6 PYGL INF2 EHD3 ORC6 BCL11A MSH6 RGS16 PPP2R5D ZBTB9 NEDD4 YTHDC1 DCAF1 CTBP1 KCND3 BANP YWHAG FAM124A EZR GORASP2 PABPC1 LEMD3 EME1 PFDN1 RBM4 PRNP DDX5 RFC4 YWHAE KLHL1 SATB2 UBE2R2 RGS17 NOS3 WBP11 ERBB2 IGF2BP3 ITSN1 RAN PPP2R5C RAF1 SCAND1 TRIM23 PPP2CB KRT13 RBFOX2 TRIM56 RNF40 ERCC4 PIWIL4 ORC2 DPYSL2 VPS52 EP300 TRIM27 COPS5 HDAC4 ZNF219 SERPINI1 ERCC1 RND3 SPTBN1 TRIO CASP8 PRKD2 EIF4A3 CDC16 SP1 VANGL1 GFAP ANG TEX11 PRKCZ RXRB NCOA3 MAP2K7 HDAC2 NUTM1 MKI67 CCDC117 PTPRO CSTA DHX9 NIFK TOMM34 OPTN MYH9 VIM RRAS PPFIA1 USP49 ZBED4 CASK BEX1 KCNK4 BRCA1 ARIH2 EHD2 MBD3 PTEN APEH PIN1 GNB1 MICALL1 ESR1 HSPA1A LSM1 SRGAP3 OPRK1 MCM7 PIWIL2 SATB1 MCM3 PSMA3 SUMO1 SEPTIN7 KPNA1 GNB5 USP13 IFT80 EEF1A1 TTN PTPRC RAB25 KAT2A MCM5 ARAF CACNA1B MTHFR PRKAR2A H2BC21 MCM6 PTPRJ DDX56 MAPK3 SMAD4 MAPRE1 RIC8A RARA GABARAPL1 H3C1 AP3D1 ETS2 CRYBA1 TNNT1 PLCG1 EPAS1 PAK1 PLXNA2 APPBP2 BLMH DZIP3 YWHAZ GATAD2A H2AC20 RPS3A VWF HSPB8 RNF113B RXRG AMOT EXOSC10 ARF1 MYC KIF13B MEF2D ZFYVE9 HACE1 FOXH1 UNC119 USP22 SRPRB LMO4 PPP2R2A CASP10 FAM161A NLRP12 MID2 CEMIP GNA12 HDAC1 PDIA6 SHANK1 PRKAA1 THRAP3 RBM10 STMN2 ASB8 AHSA1 L3MBTL3 RFC5 AANAT PPP2R1A AKT2 ZNF512B EGFR DHX37 BATF2 THAP2 ITSN2 DNMT3A MED31 PSMA1 MOB4 MAP6 EIF2AK3 MED12 FBXO24 GFM2 ZAP70 RAB11A MCM4 SP4 MAPT GATAD2B SRPRA KHDRBS1 RAC1 JUN SNRPB2 PIAS3 SMAD9 STRN3 PRMT6 APC UBC MAPK14 CEBPG DSG2 C3 LAMTOR5 NR0B2 CLEC7A PIK3CA NTNG1 TNPO3 STIP1 FUS AMHR2 IL3RA AGO3 ING5 LAMTOR3 RANGAP1 DISC1 STRN HNRNPK DTX3L STRN4 PLA2G12A DDX3X CRYBB3 CATSPERT RACK1 CTBP2 PSMC4 IRF3 HSPB2 JPT1 HSP90AB1 SEPTIN8 PNPLA2 MCMBP LIMS1 HNRNPA1 H2BC11 FN1 MAGED1 ESS2 DDA1 HR HIF1A IL36RN CYTH2 ABL1 NUCB1 FNBP4 RNF20 KRT20 ANAPC13 GNAI1 SLC35G2 SDCBP PHF8 CDC5L SKP2 PML FOXP1 PAN3 GSK3B AURKB TRIM9 SLC6A12 SGO1 TOPORS SMAD3 GMNN USP7 COPS6 MNAT1 KAT2B CREB3L4 CCNT1 XRCC5 TSACC RPIA SEMA3F TGM3 KALRN UBB SNW1 NUDT2 RGS20 EPHB1 HNRNPH1 DHX15 NCOA2 RPL14 UBAP2L NCOA6 TLE5 IFIT3 PTPRB STXBP1 ANAPC4 VIL1 TADA2A TNIK USHBP1 MXD4 SCNM1 KRT80 TESK2 RGS11 SUV39H1 CTSB NRIP1 PIAS4 ORC4 IL33R PKN2 G3BP2 PPP2CA NUDCD3 CIB1 MYO5B NR2F1 NCKIPSD LGALS8 MSH2 PRKCA TOP1 PRKACA PYGB LRRC4C KDM1A PDCD6IP HNRNPA0 CDC45 RPA1 TRAF4 SLX1A TNRC6A MAPK6 CCNA1 CHRNA9 HP1BP3 EXOC1 RAB3IL1 PTPN12 MBD2 PPP2R1B ANAPC11 RUSC2 CDK13 PSMC5 CBLC SEPTIN5 UBE2I CCNC TAX1BP1 CDK10 AKT1 DNMT3L NISCH NDUFB8 MAPK7 TLX3 IFIT2 SMAD2 ADAP1 TIPE3 SEPTIN10 SP100 MUSK HBA1 MEF2C GTF2H1 GPSM3 CACNA1A AGO1 NR3C1 THAP7 GAB2 BRPF1 TRRAP MTA3 NONO DTNBP1 UBE3A SFPQ RGS14 PBXIP1 MCM2 CCL5 RBM8A LEF1 CDC7 NPM1 CRMP1 TCL1A CDK9 LSM8 TP53 BAG6 PCNA MUS81 MCM10 TTYH3 UBA1 ITGA2B ORC1 PTGES3 UTP14A KSR2 PTPRK SREBF2 CHGB XRCC6 HNRNPH2 USP10 PIWIL1 MLLT6 SGO2 SLX4 NOD1 CSNK2A1
Column: 13229_2020_386_MOESM3_ESM.xlsx-Disrupted_network_nodes-Gene
Caption: using the 507 disrupted interactions identified in ASD probands as PPI network edges (Fig. **3**)  Additional file 3: Table 2. The ASD disrupted network (.xlsx). 526 nodes (proteins) and 507 edges(protein–protein interactions) composing the ASD disrupted network are listed. Nodes are ordered first bywhether the protein is a previously implicated ASD protein (in TADA/SFARI gene list, “1” for yes and “0”for no) and then by their degrees in the disrupted network

Genes (277): ERCC1 ADAP1 RFC4 MAPK6 MLX PPP2R5A NPM1 STRN CACNA1A CCDC117 LSM8 GNB5 TEX11 LGALS8 AP3D1 PPP2R1B MYO5B EEF1A1 MBD2 RAB3IL1 H2AC20 FOXP1 AANAT PPP2R1A SEPTIN10 PTEN TRAF4 COPS6 EP300 MYH10 KCND3 ERCC4 NR2F1 ESS2 HSP90AB1 ING5 HNRNPK CTBP2 CCL5 ANAPC13 CRYBB3 H3C1 G3BP2 EIF2AK3 GMNN HDAC1 UNG PPFIA1 EGFR LIMS1 KAT2A H2BC11 PHF8 PRMT6 OPTN JPT1 MOB4 BLMH SLX1A UGDH DISC1 ESR1 LRRC4C THAP2 ARIH2 SRGAP3 ITSN2 KRT15 SRPRA ARF1 RAC1 DPYSL2 MKI67 DDX5 PSMC5 UBA1 GNAI1 HDAC4 DTX3L MED31 PRKCA DDA1 DHX37 ABL1 IFT80 MCM6 PNPLA2 SMAD3 HACE1 FSD2 BRPF1 AGO1 EPHB1 FOXP2 EZR GFM2 RNF113B CCNC EME1 CDC7 TTN APBA1 GFAP DTNBP1 MCM2 PIAS1 GNA12 FN1 SFPQ CCNA1 AGO3 RAN APP LAMTOR3 ASB8 MCM5 EXOC1 DDB1 PABPC1 DDX56 NR0B2 NCOA6 HNRNPA1 RNF20 PIAS3 SMAD2 AKT2 H2BC21 AMOT VWF KALRN DNMT3A INF2 PPP2CA CHRNA9 AMHR2 ANAPC11 HBA1 PRKACA BRCA1 CSTA RUSC2 HDAC2 RFC5 CEBPE ANG NISCH HSPB2 PYGB TLE5 PSMC4 KCNK4 FOXG1 APC KAT2B PIAS4 AKT1 TP53 ARAF MAPK14 RXRG MAGED1 SERPINI1 REL PRNP GAB2 MEF2C HP1BP3 DSG2 CLEC7A HR CDC5L RARA MAPK3 IFIT2 CDC16 ATP5PO BAG6 MCM4 RAB11A SATB1 GATAD2A RND3 COPS5 BEX1 KDM1A ATXN2L KRT20 CATSPERT GATAD2B CTBP1 MCM7 SEMA3F MAP6 ETS2 HSP90AA1 C3 SHANK1 AURKB STK11 MSH6 CRMP1 NCOA3 EPAS1 PML CEMIP MSH2 PLK1 HDAC9 PLCG1 MAPT PYGL DDX3X CREB3L4 H2AZ1 PDCD6IP AHSA1 SMAD4 DZIP3 STRN3 SEPTIN5 CRYBA1 CBLC FAM124A CIB1 NDUFB8 DHX15 CHGB BCL11A HIF1A RAF1 EXOSC5 CASP10 LEMD3 MAPK7 RAB11FIP2 FNBP4 PPP2R5D KPNA1 MCM3 LAMTOR5 ERBB2 L3MBTL3 MCM10 CEBPG PDIA6 CSNK2A1 TIPE3 CDC45 EHD1 PLXNA2 ITSN1 FUS APEH IL36RN NEDD4 MUS81 CDK13 PTBP1 NONO CCNT1 ARHGDIA FAM161A FBXO24 GABARAPL1 BATF2 TGM3 APPBP2 MAPRE1 BANP CBX4 RORC PPP2CB PTPN12 DLG1 CDK10 PRKAA1
Column: 13229_2020_386_MOESM3_ESM.xlsx-Disrupted_network_edges-GeneA

Genes (303): NME6 DNMT3L H3C1 SDCBP TNIK NOS3 TSSK6 TRAF4 GTF2H1 DHX9 EXOSC10 FN1 SMAD1 TRIM23 SFPQ RBM4 NR3C1 FOXH1 RIC8A CIB1 NUDCD3 RXRB MED12 PFDN1 SPTBN1 EHD2 SLC6A12 KRT80 RCC1 ORC6 TNNT1 CRYBB3 EP300 PRKAR2A XRCC5 TNRC6A NCKIPSD NLRP12 KHDRBS1 PTEN NTNG1 MID2 CSTA MYH9 PYGL PRKCA UBA1 RXRG GNB1 PTPRC IGF2BP3 NUTM1 HSP90AA1 TERF2IP NR2F1 TLX3 KRT15 PIWIL1 USHBP1 STRN3 RB1 RGS17 RPS3A TRRAP USP22 SNW1 RBFOX2 NOD1 ZNF512B UBAP2L LGALS8 RPA1 PRKCZ RAF1 TP53 UNC119 VWF EHD1 UGT1A1 USP49 PIAS2 PLXNA2 DHX15 MSH6 TRIM27 NUDT2 SERPINI1 PRKD2 MEF2C UBE2R2 TOMM34 YWHAG VIM ZAP70 SEPTIN5 MUSK RORC XRCC6 TGM3 UBB THAP2 PCSK6 HSPB8 LMO4 GNAI1 RAB11FIP2 PDIA6 MTHFR RBM8A PPP2R5A RGS14 RACK1 VANGL1 MEF2D ANG GFAP UBE3A ORC4 SATB1 SRPRB SEPTIN10 SCAND1 ORC1 CASP10 CASK TAX1BP1 SATB2 PTPRO RNF40 STK11 PAN3 PIAS1 RBM10 GORASP2 SREBF2 CDK9 THRAP3 PABPC1 DPYSL5 DSG2 TSACC SMAD9 SMAD5 KSR2 ZBED4 SRPRA SKP2 PIN1 MCM6 MBD3 DPYSL3 GSK3B LSM1 RGS11 SHANK1 SEPTIN8 MLLT6 ZNF219 HSP90AB1 PIWIL4 ORC2 USP10 HNRNPH2 VCAM1 NCOA2 YWHAE OPRK1 NRIP1 MAP2K7 WBP11 MXD4 PTPRG IL3RA SEPTIN7 SUV39H1 HSPA1A NUCB1 ZBTB9 G3BP2 ABL1 ANAPC4 PAK1 TOPORS STXBP1 PTGES3 JUN SCNM1 PPP2R2A SLX4 MLLT3 CEBPG USP13 H2BC11 CACNA1B SRGAP3 HNRNPK PTPRK RGS16 NIFK ITGA2B ZFYVE9 PLA2G12A LRRC4C IFIT2 SP1 KRT13 STMN2 PSMA1 RFC5 TESK2 RPIA SP4 PBXIP1 IL33R UBC IFIT3 ETS2 CCL5 YWHAZ DCAF1 PPP2R5C ESR1 SMAD2 RARA SGO2 KIF13B TCL1A GFM2 SMAD4 SNRPB2 PSMC5 TRIM9 YTHDC1 RAB25 PSMA3 SLC35G2 PIK3CA RGS20 USP7 PPP2R5D KLHL1 EIF4A3 KAT2A CASP8 STIP1 SP100 TTYH3 CTSB UTP14A TADA2A EHD3 RGS1 VPS52 RNF20 TTN MCM7 GPSM3 THAP7 EIF2AK3 TIPE3 MNAT1 FOXP4 OPTN FOXP2 HNRNPH1 RANGAP1 CYTH2 KCND3 RRAS MTA3 TRIM56 MYH10 PKN2 IRF3 STRN4 MBD2 LEF1 RPL14 MCMBP CHRNA9 HNRNPA0 MYC TOP1 PIWIL2 TSC22D4 SGO1 TNPO3 PCNA SUMO1 TRIO C3 PTPRJ SART1 MAPK3 PRNP PPP2R1B PTPRB TEKT4 MICALL1 PPP2R5E VIL1 DPYSL2 UBE2I
Column: 13229_2020_386_MOESM3_ESM.xlsx-Disrupted_network_edges-GeneB

Genes (420): RARA CTNNB1 SEZ6L2 RORB TEK GLI4 MLXIP ZNF536 KIRREL3 IGF2BP2 KMT2A RFX3 RSF1 PPP2R5D CACNA2D1 PRMT8 SHISAL1 RAPH1 ACTN2 SHANK2 DLGAP3 PRNP SOX6 GRAP2 PLEKHM3 PEX5L AKR1C2 NR4A2 MAPK3 EPB41L1 MTR KDM5B VPS41 FOXP2 SRCIN1 CHD2 ADCY2 PLXNA2 GRIA2 SIN3A KCNS3 ADGRB3 PRR12 PRPF40A SLC25A1 SLTM CREBBP HOOK1 GUK1 PCGF5 MAF1 NTNG1 IRF2BPL ZSWIM5 NUP155 DXO ACLY RYR1 ITPKA LRFN2 MYH10 SATB1 MSL2 NCOA1 SYBU EPB41L4B ANK2 MADD ELMOD1 UNG DUSP7 PDGFD SV2B SLC22A8 CUX2 GFAP PLXNB2 ZNF487 EEIG2 CLVS1 MBD2 HRH3 CHD8 CACNG5 GRIN2B BAZ1B ETS1 SYT2 KIAA1958 POGZ TSPOAP1 RAPGEF2 RESF1 LRRTM2 SCN1A PDIK1L PTPRT SLC5A7 ELAVL3 MAP2 FLII GABBR2 BTBD10 B3GALT2 PLIN4 SRPRA PRP4K APBB1 PRKAR1B TRIM23 NT5C2 UBE2R2 ZNF618 PLEKHA8 CAMK1G TBL1XR1 TLK2 DDC RFX2 COBL KIF3C DYRK1A TNKS NALCN SFPQ NDST4 ADNP MARK2 YWHAG WAC SNAP91 PHACTR4 PLEKHA7 SETD5 GRIK1 GSK3B PAX5 MCM6 STXBP1 BCL9 ABCA7 ARG2 ADAMTSL3 ATP2A1 KCNB1 ALPK3 RAD52 TBR1 MYT1L NRXN3 KMT5B PLEKHB2 TMEM151A USP46 CAMTA2 CTCF ILF3 CAMKK1 VSTM2L ATP1B1 DLL1 UBXN7 AHRR CIT IL16 GOT2 GADD45B CNTRL CRTAC1 RAB11FIP2 CACNA2D3 SMARCC2 SV2A ZNF467 NUMA1 AGAP2 NACA SRPK2 ZNF366 DENND4A RUNX1T1 RUFY3 RAI1 DDX60 CPD ELOVL4 CYB5R3 RANBP2 NRXN1 DUSP2 CELF4 HSP90AB1 JADE2 KCNMA1 EBF3 OAF SKI FERMT2 SORCS3 MYO5A PHF2 RTN4R SMARCA2 SAMD14 ANKRD11 CDK13 NCKAP1 LRRC4C PER2 PCDH10 FGF19 PHF21A KIAA0232 RPGRIP1 DNAH6 HSP90AA1 TMEM94 TMEM132B FEZF2 EPHA5 CORO1A UBB YWHAZ SMAP2 NOS2 KIF2A NFIB HECW2 NOC3L MICAL2 SMARCC1 ZBTB40 HTR5A CACNA1E BRSK1 ASPHD2 SYT1 KMT2C PATZ1 JAKMIP1 WDR81 DCC EPHB1 SYNGAP1 GABRB2 MAP1A TRPC4 NRG1 GABRB3 DPYSL2 MED13L RALGAPA2 MAP2K7 SHANK3 MCM7 TSSK2 SLC6A1 TRPV2 SYT13 KDM5A TRIP12 ELOVL1 TRAF7 RBL1 FBLN1 ARID5A PBRM1 ENC1 CACNA1A TKT ECE1 CASTOR1 CPSF7 POSTN TRA2A OLFM3 CHMP1A H3-3A PPP5C TM9SF4 RAC3 SLC17A6 GABRA1 SAP30BP SP3 NR3C2 PTEN UBE2L6 NPTN TAX1BP3 ZBTB21 LDB1 MKX ZBTB20 ARID1B MYO16 CA10 MBD5 CDH10 DOCK3 MYO9B UBR1 FAXC PHF12 VRK1 MAML2 CNTN1 MEF2C ADAMTS13 ZBTB5 NFIA TCF20 PIK3C2B DNAH10 PCLO TCF4 KCND2 EEF2 ATAT1 LZTS3 SLX4 IGF1R ORC1 COL24A1 ATP8A2 CNTNAP4 DNMT3A XKR4 ADD3 NACC1 EZH2 VEZF1 PCYT1A SLIT1 ASPM NBEAL1 GAS7 PELI2 BCL11A ACHE ARHGAP44 SCN2A PLCG1 ASXL3 TCF7L2 SRGAP3 RHOBTB2 KIF13B DIP2A KIF27 DYNC1H1 LRRK1 RMND5A DGAT1 KCNC2 SRD5A3 DYNC1I1 RFC5 GIGYF1 ZNF608 ASH1L LRRC4 DSCAM RNF20 DLG4 PLEKHG5 TRIO GOLGB1 APH1A THRB HEXIM1 KMT2E RASGRP2 PABPC1 FOXP1 SPAST TRPM2 TAGLN3 MAGI2 EHD1 METTL16 GLRA1 ATP1A1 DLGAP1 TNPO3 RAPGEFL1 KCNQ3 ASAP2 ZMYND8 NSD1 KATNB1 PYGL NKIRAS2 DEAF1 RIMS1 AKAP9 SYNJ1 CDH8 MAL SZT2 AP2S1 EIF3G KDM6B CAMK2A ARHGAP20 PEG3 HCN1 FAM169A TFAP4 ATP1A3 TCHH SMARCAD1 AGAP1 SORBS3 TRIM37 PGM2L1 ELAVL2 SLC6A12 GNAI1 ZNF112
Column: 13229_2020_386_MOESM4_ESM.xlsx-ExN-DAWN-Gene
Caption: With an FDR ≤ 0.05, we identified **4**  Additional file 4: Table 3. Cell-type-specific (CTS) DAWN genes (.xlsx). 421, 413, and 281 significantCTS-DAWN genes identified in ExN, InN, and NPC are listed, respectively. In each cell type, CTS-DAWNgenes are ordered by their FDR values and are indicated whether they have been previously implicated inASD (in TADA/SFARI gene list, “1” for yes and “0” for no)

Genes (413): CHMP1A NALCN GABRB3 ALPK3 QRICH1 LRRK1 ABCA1 DNHD1 DYRK1A HPS5 SEZ6L2 BAZ2B DHX58 GABRG3 OAF SYT13 PTH1R MGA UBE2R2 ZNF664 GBX2 GABRB2 COP1 KIF13B MARK2 VSTM2L RAB3GAP1 CPD HTR5A LDB1 FBXO10 NDRG3 SMARCC1 WRN CACNA1S TNC ZNF536 NTNG1 SMARCC2 SCN1A VPS41 TP53BP2 ELOVL4 RNF20 DVL3 SYNGAP1 NT5C2 KIF3C IRF2BPL SRPK2 TM9SF4 PATZ1 PHF12 SHANK3 ATP1A1 NMT1 GRAP2 SRC PTEN FRAS1 GRIA2 CPSF2 PYGL HECW2 SLITRK6 MYH10 USP39 CDC42BPA NR1H4 ANXA6 DNMT3A GLYR1 RORB NEXN FAXC MKX MYRIP JUP PPP5C ASH1L DYNC1I1 CYP46A1 CACNA1A CNTRL NBPF10 RELN LIN28B DNAH6 TMEM94 NKIRAS2 MSL2 ITPKA CACNA1I EEIG2 LIFR DEAF1 CRHR1 PPP2R5D CAMKK1 SIN3A ADAMTSL3 DPYSL2 FAM131A RUNX1T1 SEMA3F PABPC1 PRNP RALGAPA2 UNC13C PHF21A HIF1A ABCF1 DDB1 CACNG5 SRD5A3 NRXN1 PLEKHA8 GAPVD1 KDM5B MCM7 GLRA1 FAM169A SLX4 EPB41L1 KMT5B ELAVL2 DENND1C MED13L ARID5A NFIA CTNNB1 POGZ LRFN2 MET DENND10 ZNF366 PCLO CREBBP BRSK1 ARHGEF40 LRRC4C ANK2 ELAVL3 SRPRA THRB ILF2 TWF1 KCNC2 MEF2C MARK1 WDR81 MCM6 TBL1XR1 TAGLN3 RTN4R CAMK2A LRRC4 APBB1 ZNF250 EHBP1 DSCAM MYO5A ZNF362 EPHB1 RFX3 IGSF3 GRIN2B CACNA1E NOS2 EBF3 SCN3B ABCC8 RTTN PNPLA7 ZNF490 DNAAF2 FOXP1 EIF3G BCL11A RBM12 TRIP12 TCF4 KCNQ3 TRPC4 DMBX1 WDR35 UNC80 ADAMTS7 DEDD EHMT1 KIRREL3 SPAST GAS2L1 GPANK1 GFAP VANGL2 NFIB HSP90AB1 MAP1A DLG4 CDH10 GUK1 SHISAL1 NACA PLCG1 PDIK1L SZT2 GLI4 FOXP2 FBXO11 IGF2BP2 KDM3A NINL LRFN5 PAX5 ENC1 AP2S1 PDE4C MADD DYNLRB2 CDK13 SCAMP2 ZMYND8 PGAP4 CHD8 FAT1 SCN2A MSTN RSF1 CHD2 METTL16 MLXIP EZH2 MEF2D MICAL2 SAP30BP PLEKHA7 FOS ELMOD1 HRH2 WAC TKT KCNMA1 REEP5 FLII YWHAG TRIO SLC12A5 ZNF462 RMND5A GRIN2A UBE2L6 TBR1 LRRTM2 KDM6B TRIM23 PDGFD SNAP91 DDC PCYT1A DXO CNTN1 GIGYF1 C3 IP6K3 YWHAZ MYH7 HSP90AA1 STAT6 NCKAP1 ZNF618 CYB5R3 KMT2A TSSK2 PRPF6 PPP3CA VEZF1 PLXNA2 OLFM3 MBD5 CUEDC1 COL6A3 CHRD DGKE ARHGAP44 PLIN4 IGFN1 ASPHD2 NCOA1 GNB5 DENND4A VASH2 TMEM151A KLF16 GTF2IRD1 EHD1 TCF20 GABRA1 ASXL3 COBL KMT2E CACNA1C LRP5 SATB1 ZNF423 TIFA LIMK1 DGAT1 DYNC1H1 OTX2 SEC61A1 ADNP RIMBP2 SKI NPNT NACC1 ATP2A1 MIB1 DOCK3 SFPQ GNAI1 RAB11FIP2 ASAP2 RIMS1 TNKS MSANTD2 AGAP1 ARID5B CABLES1 ZBTB21 CACNA2D3 RBL1 FGF19 FAM117A MTMR3 LGALS8 PPP1R12C CYLD LAMA1 KATNB1 PCSK2 RNF38 RYR1 KMT2C ADAP1 ABI2 LAMC2 TRAF7 SPATA2L NUP155 BTBD10 B3GALT2 SLC17A6 HCN1 CDK19 ARID1B STMN2 SETD5 PHF2 PLXNB2 CELF4 STXBP1 TSPOAP1 CORO1A TMEM231 MBD2 SATB2 PRR12 LRCH4 CNTN2 EPB41L4B SHANK2 UBR1 KIAA0232 ADCY2 MAPK3 MED1 ZNF121 DNAH2 ST6GALNAC6 SLC25A1 ETS2 KCND2 DUSP2 NSD1 PLXNB1 DLL1 SMARCA2 ATAT1 MYT1L RAI1 GATA3 RARA CAMTA2 REM2 SRGAP3 KDM4A ATP8A2 LSS TAX1BP3 C5 DMPK DGKB TCF7L2 ANKRD11 HEPACAM MOS RHOBTB2 DIP2A GOLGB1 SLC6A1 SYBU ABL2
Column: 13229_2020_386_MOESM4_ESM.xlsx-InN-DAWN-Gene

Genes (281): RYR1 RORB CLK4 RNF20 GLI4 FHL3 SFPQ ASAP2 SLIT3 LEO1 HDLBP LRRC4C MBD5 PSMD12 DYNC1H1 RNPEPL1 EPN2 DENND4A SHANK2 CREBBP ANKRD11 CDH10 KDM6B HSP90AA1 SF3B1 DEPDC5 SLC25A1 MCOLN1 UBB ANO9 DNHD1 LRRTM2 DYNC1I1 SSR2 DLL1 CCNJL MAP1A KRT7 EPOR GRIN2B DIP2A SMAD4 ACHE PLXNA2 DEAF1 NKIRAS2 KLHL6 ELOVL1 MBD2 DMPK GPN2 PLEKHO1 ATP4A RBFOX2 TRIM23 MTR MEF2C ABCA13 PCYT1A TBR1 NCOA1 PTK7 YWHAZ GLRA1 SRD5A3 SAP30BP VEZF1 ZBTB20 FOXP2 MBNL1 PIM1 DNMT3A SMARCA2 ADNP SATB1 RELN GABRB3 KCNA7 KCNQ3 EPHB1 NACA SIGLEC5 MAPK3 WNT9A TLK2 SPAST NUP155 RARA CORO1A THRB GIGYF1 TRIP12 UBR1 KMT2E SATB2 B3GALT2 MCM6 RAB43 PRR12 UNC5D CDC42BPA CDK13 PAX5 GFAP PLIN4 MKX NAA15 KDM5B NCKAP1 TNC SLX4 SKI SIN3A PLEKHG6 FCGR2B GATA4 TBL1XR1 SRPRA SLC6A1 SLC16A1 NF1 DGAT1 KIAA0232 NRXN1 GADD45B PRNP CELF4 ASXL3 HECTD4 CACNA1E NRP2 FBXL3 WAC GSK3B NR3C2 TSSK2 FNDC1 POGZ ZC3H14 TM9SF4 LRRC55 ACTR3C CHD8 ZBTB21 GRIA2 PRPF38B SORCS3 CHMP1A PABPC1 PHF12 ASH1L CLCNKB LRRC4 MYH10 PHF2 GNAI1 UTRN ZNF407 CLASP1 RFX3 FOS TFAP2C RAB11FIP2 SCN1A EGFR TCF20 NALCN SYNGAP1 PDIK1L KMT5B ATP2A1 ZMYND11 PRKAR1B DDX39B PPP1R9B KMT2C UBE2R2 APBB1 MYT1L MUS81 WDR88 PTEN TAOK1 AP2S1 MED13L FLII NMT1 EBF3 TKT TRIO KIRREL3 RBM12 SRGAP3 ALPK3 WDR81 GABRB2 AKR1C2 KRT16 PARP8 PRP4K ZMYND8 CACNA2D3 SYT2 MSTN MTMR3 EFNB3 PODN OAF REPIN1 CPD ANK2 CCDC28B FOXP1 TCF4 TANC2 ATAT1 PLEKHM3 ARID1B NR4A2 KCND2 YWHAG BCL11A PDGFD ADGRG6 KCNMA1 KCNH3 ZNF467 PRDM15 PHF21A WDFY3 ZNF804A COL14A1 QRICH1 TEK SEC24B HUNK TCF7L2 EPB41L1 SHANK3 PPP2R5D TRPV4 ZNF101 CUX2 CHAF1A RNF19A PYGL GPANK1 DSCAM PCSK2 EIF3G CTNNB1 NT5C2 IRF2BPL PPP5C NACC1 MAP2K7 THSD7B ZNF536 RAI1 SMARCC2 RUNX1T1 CHD2 MRFAP1 TSPAN10 LDB1 FAM169A DHX58 KCTD20 ZNF366 PCLO STXBP1 NSD1 SCN2A CNTNAP2 PCDH10 ELAVL3 LZTS3 HSP90AB1 PRDM16 SETD5 TRAF7
Column: 13229_2020_386_MOESM4_ESM.xlsx-NPC-DAWN-Gene

Genes (87): MBD5 REPIN1 RBM12 ANK2 EBF3 TBL1XR1 DDX60 ADNP DIP2A MSL2 SV2B ZBTB40 PPP5C TRIM37 SCN2A TRIP12 CDK13 GIGYF1 ELAVL3 KMT2E NR3C2 AP2S1 ATP2A1 PBRM1 RYR1 DXO KMT2C PTK7 HDLBP IRF2BPL RFC5 DNAH2 CHD2 EEF2 TMEM94 DENND4A LRCH4 SV2A SYNGAP1 PRKAR1B RNPEPL1 CRHR1 EPN2 GRIN2B EPHB1 RARA CLCNKB TCF7L2 ECE1 NF1 HSP90AA1 CDK19 SCN1A SLX4 RAI1 SLC6A1 CTNNB1 GLI4 FBXO10 SNAP91 TLK2 KDM6B CREBBP DNHD1 EGFR SRPRA FOXP1 ATP4A GABRB2 ZNF407 DMPK ZNF490 CHD8 ARID1B TCHH UBB TNKS DSCAM SHANK2 ASH1L COBL TRAF7 PCSK2 USP46 TBR1 PLXNB2 WNT9A
Column: 13229_2020_386_MOESM5_ESM.xlsx-IQ-Gene
Caption: delayed age of walking (Fig. 4h; Additional file 1: Fig. 2–3 and Additional file **5**)  Additional file 5: Table 4. Diagnostic scores of ASD probands carrying CTS-DAWN gene variants(.xlsx). IQ score, social responsiveness scale, and age of walking of probands carrying a PTV or missensevariant on CTS-DAWN genes are listed

Genes (81): DNAH2 TLK2 UBB KDM6B FBXO10 ZNF490 TNKS TCF7L2 KMT2E TRIP12 ECE1 CHD2 PBRM1 SHANK2 NF1 DDX60 CREBBP EEF2 REPIN1 PPP5C EGFR ARID1B RARA SLC6A1 DENND4A MSL2 AP2S1 RNPEPL1 SV2A ADNP GLI4 DIP2A TBR1 SCN2A PLXNB2 SV2B MBD5 SLX4 TCHH GIGYF1 ELAVL3 DMPK WNT9A TMEM94 LRCH4 RFC5 RBM12 TRAF7 HDLBP CDK19 COBL PTK7 ATP4A KMT2C EPN2 PCSK2 IRF2BPL TBL1XR1 DNHD1 ATP2A1 CHD8 ZNF407 ANK2 EPHB1 RYR1 ZBTB40 SYNGAP1 CDK13 EBF3 HSP90AA1 ASH1L DSCAM GABRB2 CLCNKB NR3C2 CRHR1 USP46 DXO PRKAR1B SNAP91 SRPRA
Column: 13229_2020_386_MOESM5_ESM.xlsx-Social-Gene

Genes (238): PYGL TM9SF4 GIGYF1 PHF12 SLX4 DOCK3 AP2S1 GLI4 PHF21A SKI PDE4C ANKRD11 MSL2 TWF1 TRPC4 HECTD4 PPP1R9B CHAF1A DEAF1 CDK19 TBR1 CRHR1 TFAP4 MED1 PLXNB2 CACNA2D3 ENC1 PBRM1 KDM5B MLXIP NR3C2 NDRG3 ARID5B RARA GRIK1 LRCH4 BTBD10 VPS41 KMT2C SCN2A ABCF1 SEC61A1 TMEM151A PLXNA2 ZMYND8 TRPM2 NRXN1 PTEN ZNF362 GAS7 PRPF6 ZNF490 ZBTB40 SRD5A3 ATP2A1 LDB1 NCOA1 SCN1A TAOK1 FCGR2B KIAA1958 ARID5A PPP2R5D PARP8 C3 MBD5 DNHD1 RFC5 RMND5A ECE1 CHD2 IGF2BP2 TMEM94 DDX60 KCNMA1 WAC ZNF366 FOXP1 HEXIM1 UBR1 TRAF7 RBM12 TSSK2 HSP90AA1 SV2B BCL9 BAZ1B TCHH MKX SMARCA2 SMARCC1 TCF20 DYNC1H1 NF1 OAF SNAP91 KCNQ3 DNAH2 PRKAR1B ARHGEF40 RYR1 DIP2A RIMBP2 DYNC1I1 SLC25A1 CACNA1C NT5C2 KMT5B BCL11A PPP5C GABRB2 FBXL3 ZNF608 SLC6A1 NALCN FLII KDM6B FOXP2 CRTAC1 ATAT1 GOT2 KDM3A RAC3 DGAT1 RAI1 FNDC1 ALPK3 FAM117A ATP4A REPIN1 ZNF250 ST6GALNAC6 GRIN2B SRPRA WNT9A CHD8 YWHAG SMARCC2 NMT1 DMPK ETS2 SV2A KATNB1 CACNA1E TRIM23 AHRR HUNK DSCAM TLK2 CREBBP EBF3 SRPK2 ANK2 IL16 PRNP KDM4A ZNF407 PAX5 LRP5 SORCS3 KCNB1 SLC22A8 COBL HTR5A RORB IRF2BPL UNC5D CELF4 DUSP7 FBXO10 RFX3 EEF2 MEF2D RNPEPL1 UBB TBL1XR1 FAM169A WDR81 DENND4A EPB41L1 NACA PTK7 MOS TNKS KMT2E CLCNKB PCLO HPS5 ADNP DEDD DGKB JUP JADE2 HDLBP ADGRB3 SYNGAP1 SHANK3 ZNF112 CAMKK1 EPHB1 TIFA TRIM37 POGZ EGFR EHD1 MUS81 ASXL3 MBNL1 RNF19A ARHGAP44 EPN2 TRIP12 DNMT3A LRRC55 DXO SIN3A ASH1L MYT1L TKT SHANK2 ELAVL3 TCF7L2 CTNNB1 MED13L GFAP PCSK2 GRIA2 ARID1B ITPKA CA10 USP46 THRB ZC3H14 PDIK1L HSP90AB1 SLC16A1 CDC42BPA CDK13
Column: 13229_2020_386_MOESM5_ESM.xlsx-Walking-Gene

Paper: PMC7545940
